Paper: PMC6954184
Source: Rummagene, which extracts columns of genes from supplementary tables. Genes are given as human symbols even where the study used another organism, and not in the table's order.

Column: 41598_2019_56894_MOESM2_ESM.csv--ensembl_id
Caption: We developed an informatics pipeline (Fig. **1**)  .Supplementary Information 2
Genes (1414): FZD2, CGB5, MAPK3, NDUFA5, CDK6, GATA1, PDGFD, SCN5A, TRIT1, PHEX, PDCD1, NOTCH2, TAGLN, MAPT, NF2, MSLN, RPS6KA1, ADAM17, CD40, DAPK1, FGFR3, MST1R, PLG, RARB, MMP7, CDK3, HLA-DRB5, CIC, CTSZ, XIAP, IPO7, PGP, ADA, TOP2A, CYP1A1, POLA1, SMAD4, IL13RA1, EDNRA, CDK15, MARK3, VIM, NDUFB7, PTPN1, PPAT, BRD3, BACE2, TRPA1, POLE, MUC16, FASN, FGR, MMP13, CAMK1D, MSH2, HSPA5, MMP14, CACNB2, TGFBR3, SOX10, PIM2, STS, SIK3, PSMB2, IL11RA, THBS1, NDUFB2, TLR7, FAS, MS4A1, CLCN6, KCNT1, NDUFA11, IL2RB, CDK20, SLC6A3, UGT1A6, TSHR, FLCN, YES1, PGD, PIK3CD, CD70, CDK4, PTGES3, PTGER2, S100B, TPCN1, TSHB, CTNNB1, IL7R, AMH, KCNQ1, NPM1, CCND1, TUBB2B, DPEP1, ABCB4, PGC, PKN1, DRD3, EPHA7, ADCYAP1R1, HTR7, CD28, BGLAP, CPT2, PEMT, IPO11, FCGR3A, S1PR1, PGA3, VIPR2, FPR3, UGT1A7, TAP2, SLC6A12, HTT, TUBA3E, PRKCB, MMP3, SPARC, FURIN, TNFRSF1B, RXRG, PRKACG, ADRA1D, ADAM10, VIPR1, NPR1, VIP, MBP, AOX1, HLA-DQA1, ROCK1, HRAS, ATIC, ACE2, PTCH1, CD3D, VEGFB, NDUFS3, AURKA, HUS1, TJP1, MAP2K6, GNAS, COMT, RPS6KB1, FZD8, F2, PSMA8, C1QA, JAK2, CD19, CDK11B, C1R, DDC, PSME2, PTK2B, UCP1, AR, CASP8, ENO2, HTR5A, FGFR1, IL2, CDH1, ANGPT2, ETV5, CSF1R, CD69, PECAM1, CDH17, RB1, ALPP, CTSC, IL5, SMO, ACTC1, RRM1, CYP11A1, CCN2, SDHB, CRHR1, HOXB1, RPTOR, HDAC7, BIRC5, AKR1D1, PSMD1, AVPR1B, IGF2, BTK, PIGF, NDUFAF1, CDKN1B, IL2RG, PSMC1, RYR1, SLC47A1, LCK, PSME3, ESRRA, LPAR2, EPHB2, RBP3, IDH2, ABCC10, CD74, HSPD1, CACNA1S, EPHB6, INSRR, OPRM1, PLA2G4A, S100A10, PSMC3, XRCC5, AURKB, FECH, SMARCB1, TSC2, ERCC1, HIPK3, DRD4, HTR1B, PDGFB, DDIT3, MMP8, LSS, EPHA5, PRKACB, NAMPT, CDK1, MTRR, BCL2L11, ITGB3, TPCN2, CD8B, PREP, TFPI, NDUFS6, ATM, DPYD, NFE2, RIT1, GRK5, IMPDH1, ABCC6, EPHA8, CA6, CCNA2, F10, IDE, ALCAM, CCND2, CD44, HTR1E, NDUFS7, PTPN11, ABCC1, OCLN, MAP2, PTGDR2, RXRA, CDK10, NDUFA8, CDKN1A, PRKCD, CDK14, KIT, MAP3K9, HDAC4, HTR3A, CD80, CDK7, TAF1, MAP2K5, ACTR2, MAOA, BAZ2B, PTPRC, PGGT1B, RORA, ERCC2, PIK3C2G, ADAM9, BDNF, PSMC5, PIM1, ALPL, TNFRSF10B, CACNA2D1, UGT1A4, H4C16, ATP7B, ETV4, GPA33, STAT5B, CUL4A, G6PD, CFTR, ITGB6, SFTPA1, XRCC1, DUSP6, SSTR1, TBP, JMJD6, C1S, PTEN, CDH5, PSMD4, BLM, FABP1, EIF4EBP1, HP, IFNAR1, CYP2A6, IGF1R, ADRA1A, THPO, IPO13, FRK, MMP11, WRN, BAX, GRM2, DCN, IKBKE, CYP1A2, PDCD4, HES1, GGH, NOTCH4, CCL17, PGR, CDA, IKZF1, SLC22A12, EPRS1, PTGER4, KCNQ3, CACNA1B, SCNN1B, GCG, ROCK2, ATXN1L, GSK3B, CYP17A1, SLAMF7, STMN1, PIK3CA, TPM3, CHRM3, ATRX, SP3, CTSS, NAT2, PKN2, FBXW7, FANCA, MAP2K3, P2RY11, RRM2B, CTAG1B, TRPM8, PLAT, RUNX3, GSTO1, PTGER1, MYOD1, IFNG, KCNQ4, NEUROD1, SLCO1B1, CALR, PLA2G2A, EEF2, GALK2, TPSAB1, NPPC, LTA4H, GLRA1, NDUFAB1, AVPR2, RRM2, TOP1, CBL, BIRC2, BCL2L2, PRKAA2, NDUFAF3, ACVRL1, HSP90AA1, TERT, GJA1, EZH2, P2RY13, SLC2A2, NR5A1, EP300, PSMA2, LEP, EGR2, ALB, HTRA1, GRB2, BAD, CTSO, NDUFAF4, LIPA, PRKAB1, LIMK1, NUAK1, RET, FKBP1A, OPLAH, CYP2B6, JAK1, CYP11B1, TPMT, FGFR2, NDUFS2, APOA1, CYSLTR2, VPS37A, NOTCH3, CR2, ROS1, UBR1, PIK3R2, CEL, PDGFRB, FZD5, MAPK1, NR2C2, PRKD1, BRD4, DLL4, XDH, SCD, AKT1S1, ADRB1, PAK4, KCNA10, PTH1R, IL13RA2, GLS, CD248, UGT1A9, TNFRSF9, TPO, CHKA, ALDH5A1, CLU, EPCAM, CD86, CD247, TNFRSF18, PRKG1, CD22, EDN1, IL10, P2RY2, NOS2, TLR3, NDUFA13, PLAU, CHEK1, NDUFV1, NTRK3, CDKN1C, ACKR3, EREG, CTSK, CBLB, PRKD3, BRCA1, CASP3, IL6R, CYP7B1, DHODH, MDM2, B4GALNT1, NDUFB4, PAK5, TOP2B, KDM1A, TGFB2, BCL6, CDK13, HSPA8, CDK9, CD5, EPHA3, DRD5, PKN3, ADAMTS5, BMP10, IL7, SIK2, SI, GGT1, VEGFC, TSC1, CYP4B1, FGF4, TGFBR1, TXNRD3, THRSP, LPO, CYP3A4, CA9, IL21R, BLK, KCNJ5, FAAH, HTR3B, CCR9, ICAM3, HDAC9, CAMK4, MYO9B, MKI67, PTPRB, RICTOR, GNA11, TRPV1, TAT, NOS1, MAPK11, PSMD13, ASIC1, PIK3C3, DHFR, FDFT1, TBXA2R, FZD7, PRKCA, TLR8, NDUFB5, PSMA6, MMP15, TP53, EPHA4, CACNA1G, TNK2, HOXD1, TOP1MT, NQO2, ERBB2, IDH1, DRD2, KMT2D, BRCA2, NDUFS8, CD14, SCNN1A, LHCGR, PSMB1, KRT18, MTOR, CYP2E1, LIF, CES1, TUBA1C, NCOA3, CASP9, BCL2L1, TNFRSF10A, APP, MAP2K1, MPO, DDB1, TUBA1B, PDE4C, AREG, PRKCH, HTR1D, CACNG1, NDUFS1, HPGD, CSF3R, CD34, FCGR2A, CCNE1, AFP, HTR2A, PAPOLA, UMOD, ESR2, CDK12, HMGCR, FCGR3B, MGMT, LRRK2, TLR9, CDK8, SYK, EDNRB, RAMP1, PDK3, SCNN1G, ETV6, PPARD, SLC6A4, MAPKAP1, HMOX1, JUNB, F2R, KMT2A, PPARG, SLC25A5, ESRRG, STAG2, CCND3, MS4A2, SLC2A4, LPAR3, PRKCZ, PSMD11, NDUFA2, FGF2, RPSA, PKM, IMPDH2, AKR1C1, SDS, FANCC, PLCG2, CASP6, LIG1, PDGFRA, SEM1, HLA-B, TGFB1, ACP5, EGFR, HTR3D, SCNN1D, TSPO, JAK3, MMP9, MYC, NR2E3, NAPRT, PDE4D, BCL2, NDUFS5, DEPTOR, SLK, KRAS, SLCO1B3, FGF1, TUBB3, HRH1, IL2RA, TPT1, NDUFB11, APOB, PSENEN, CETP, SPP1, LGALS2, UBA3, PLD1, CD3E, HCK, SIK1, SPINT1, ABL1, VKORC1, ASIC2, NDUFA6, LPL, ALDH1A2, ADRB2, BAP1, PSMB7, PLA2G1B, ETV1, TXNRD2, GC, PTP4A3, GPER1, CDC25C, ADORA2B, PTP4A1, EGF, H2AX, PSMB10, PSMD7, CHRM2, PTGS2, CACNA1F, FIP1L1, ADORA2A, EPHA2, SLC5A8, PALB2, NDUFV3, EPHA10, MAP4K5, PIK3R4, MMP1, MERTK, GLRB, TACR2, ACACB, ITGAV, PML, TEC, SLC2A5, SRC, SMAD2, HTR1F, TSSK1B, ODC1, TRH, GABPA, NPY, NDUFA7, SMARCA4, S100A12, PDPK1, TXK, PRRT2, IL1R2, NDUFB1, CXCR4, EPO, PSMB11, MTHFR, GDF15, PRSS1, HIPK2, PDE4B, EPHX1, SF3B1, NDUFS4, PSMC6, GDF2, PIM3, MMP25, CD274, HTR1A, MTR, NAT1, CYP2C9, VWF, PBK, ITGAL, IRS2, SLC16A3, NTF3, PRL, RBX1, NF1, SRMS, CEACAM1, APOE, PBRM1, POLG, NCSTN, KCNA7, PTK6, PRKCG, PKD2L1, IL18, CDKN2B, PSMD10, KDR, KCNH2, IL3RA, DSG1, HCAR2, ARAF, DUSP1, TLR4, MPL, TEK, SLC5A2, NCOA1, PLK2, WNT7A, MT1H, FSHR, IL17F, TACR1, COL18A1, ITGB5, PSMA7, SLC10A2, RPE65, ADRM1, BMX, ESR1, E2F1, FGFR4, KCNQ5, CTSD, CSF2, CDC42BPB, CYP1B1, NECTIN4, GRM5, CD38, RORB, SLC44A1, NDUFB9, TLE3, CYP19A1, FGF3, CALCR, PRKACA, HERC2, PARP1, TGFB3, ANXA5, EMP1, TUBB2A, FCGR2B, GPD2, KCNJ1, SLC6A2, PIK3CG, PPARA, RXFP4, TUBB, STK4, NDUFAF2, CACNB1, CHRM5, PRKX, FKBP4, TSC22D3, P2RY6, HIF1A, COXFA4L2, EPHA6, VEGFA, HGF, PEBP1, RBL2, TSPYL2, LYN, PHKG1, FOS, TRPC7, SCG5, HDAC3, PSMB3, KLK3, MAPK9, TUBB1, PIK3R3, DRD1, NR3C2, MMP26, PIP, MDK, ITGB1, NDUFA1, RUNX1, IKBKB, PSMD5, TH, HTR2C, CACNA1C, CDC7, TYMS, HCRTR1, ARID1A, UGT1A1, JUN, HLA-DRB1, NR2C1, CBX4, KCNJ8, CPN1, HNF4A, SSTR5, PSMD12, TNFSF10, RARG, HPRT1, NQO1, PRKCE, NDUFB8, TNFRSF8, CDKN2A, KCNA1, PSMD6, PIK3R6, HTR3E, ASXL1, ANXA1, TNF, CSNK2A1, PNP, PDE4A, IL11, ALAD, AGTR1, EGFL7, PTPRZ1, ESRRB, DDR1, PSMA3, PSMA4, CDK19, PSMB9, PDK1, TYR, HDAC8, RAD50, NR4A1, RBP4, NR1H3, NOS3, NDUFA9, TBK1, NFKB2, PTGIR, DNTT, MAPK12, VHL, HEXB, GGPS1, TGM2, CREBBP, NRAS, CD37, PTHLH, ENOSF1, CXCL2, FPGS, FN1, GNG7, NLRP3, ABCC2, NDUFC2, ADH1C, TRAP1, POLA2, CYP2D6, ALK, MAP3K2, TTK, TNFSF11, ADCYAP1, CBLC, NEK11, TUBA1A, MLH1, CACNA1I, ASIC3, FDPS, CD33, ERBB4, AHR, MAP2K4, AGTR2, BCHE, TXNRD1, POLD1, CD40LG, CD47, PSMB4, FOXE1, RIPK1, MLST8, KCNA4, COXFA4, PAEP, ATP2A1, PSMA5, PMS2, METAP2, CD52, PARP3, SHH, PSMC3IP, ACADSB, CYP2C19, PMAIP1, CRHR2, COL4A5, ATP7A, LRP1B, SULT1A2, NOTCH1, PARP2, NRIP1, GALC, ASGR1, INSR, NTRK2, CCR2, PSME4, ZEB1, BRD2, STK17A, IL1A, PSEN1, GDA, COIL, IL1R1, PLAUR, ALDH3A1, IL15, GSTM1, TP73, DKK1, ADRA2C, HTR2B, GYPA, C1QB, ABAT, ALOX5, PSMC4, IL13, SH2B3, FLT3, NAE1, TYMP, CTLA4, CDKN3, HPGDS, MSH3, P2RY1, LCAT, NDUFB6, LDLR, PSMB5, SAA1, NFE2L2, MYCN, SSTR2, NT5E, PAX2, MT1F, GART, LOC128125816, FUS, RAMP2, NALCN, STAG3, CGA, MSH6, CARTPT, WT1, FYN, CYP3A5, FNTA, FCGR1A, EPHB1, ATR, TUBB6, ADK, CDK2, B2M, CYP27B1, MC2R, TRPV2, SLC2A1, IL12RB2, PRIM1, PIK3C2A, PDK4, SPHK1, SLC5A7, WWOX, NTRK1, ADORA3, NDUFA3, CDKN2D, RARA, TUBA4A, SRI, PGF, CDK17, PSMD3, TYK2, RARRES1, NRG1, PTGDR, CD3G, NDUFB10, RPS19, STK10, CIP2A, NDUFA10, SLC5A4, SMAD3, TNFSF13B, ITGA5, KIF11, IL1RN, IL4R, KCNQ2, CHAT, HSPB2, SULT2A1, MUC1, TUBB8, PIK3R1, ISG15, BRAF, GRIN2B, SSTR4, HDAC2, EML4, SHBG, IFNA1, SLC29A2, SIRT1, DCK, PSMD2, CHRM1, CDK5, HCAR1, HSD11B1, CSF1, ADORA1, SLAMF1, PRKAA1, SLC6A1, PSME1, PTGFR, OXTR, BCOR, ICAM1, SOAT1, TAC1, HDAC1, PIK3CB, PLA2G6, TFAP2A, SUFU, CEACAM5, TEAD1, CACNB4, IFNAR2, HSPA4, CHRM4, PTK2, AQP9, GSTP1, UGT1A10, SLC29A4, ABCG2, IGFBP1, MMP16, CACNA1A, PYGM, PLK1, ITGB2, IPO9, NDUFA12, MAPK13, CHEK2, NPY4R, HYAL2, GCLC, CALCA, IL1B, PTPRF, PSMF1, MAPK10, HDAC11, RAD51, DNMT3A, GUCY1A2, FPR1, MAPK14, BIRC3, HSP90AB1, AKT1, ATF2, AVPR1A, MMP2, HAS3, S100A8, FPR2, GAPDH, DIABLO, PDHA1, PRKCI, RPS6KA3, HSD3B1, BCR, GLI1, IL6, HDAC6, SFTPB, ABCC3, KRT19, PDE5A, CPS1, PIK3C2B, P2RX7, CD55, DNMT1, ST14, NDUFB3, STK24, APC, EPHA1, PRTN3, PTGER3, MITF, CD2, RPS6KA6, CRTC1, RXRB, MAP2K2, FLT4, CDK18, GNRHR, RXFP3, TNFRSF1A, CDS1, CACNA2D2, PDHB, PSMA1, RAF1, THBS2, CXCL8, IPO4, ITK, CP, GADD45A, MAGEA3, IL17A, ADRA2B, STK11, CCR4, ABCB1, TFF3, RFC1, MTAP, CSNK2A2, FHIT, PRKD2, MYD88, UGDH, VDR, F5, HASPIN, SIRT5, GHRL, CACNA1E, EPHB3, CACNB3, COL1A1, ADRA2A, GRIN3A, MAGEA1, EIF2AK2, SETD2, HDAC5, TUBB4B, CXCL10, HSD3B2, NDUFC1, GALP, EED, TET2, SPHK2, MYB, MMP10, TDO2, GNAQ, CX3CL1, CXCR2, PZP, GPR87, GPR119, PSMB6, CSF2RA, NT5C2, CD36, IPO8, GATA2, CACNA1D, SLC5A1, PDHA2, POLB, NFKB1, ACTB, RYR2, DOT1L, CAMK2G, ITGA2B, ASNS, CBS, PTGS1, CRTC2, PDGFA, SST, NR3C1, NDUFV2, PSCA, APH1A, SRD5A1, CACNA2D4, PSMB8, SLC19A1, FOLR1, FZD1, FLT1, FOLH1, FST, AURKC, BHLHE40, MMP12, PRKDC, TUBA3D, ADM, GAS6, PXN, CDK16, HLA-DRA, PLK3, PSMD14, MAPKAPK2, PSMC2, ATP2A2, PDGFC, FNTB, CACNA2D3, MST1, CACNA1H, EIF4E, ACP3, ABCC5, MAPK8, S1PR4, RAMP3, MAP3K1, KCNJ11, GUCY2C, PIK3R5, CFLAR, ANPEP, TG, F9, MCL1, HTR3C, CPB2, PTPRD, PRKCQ, EPHB4, PDK2, ADH1A, DAPK3, RAC1, CRBN, H2AC25, PTGES, TYRO3, CENPE, GSR, CYSLTR1, PLK4, MET, TRPC5, ERBB3, PSMD8, ABL2, DTYMK, SERPINA6, ENG, CHD1, HMGB1, SAG, VCAM1, WEE1, ADRA1B, AKR1B1, SIGMAR1, SLC29A1, GFAP, HDAC10, SLC9A5, SERPINA3, DDR2, SSTR3, SLC2A3, FOXP3, MARK1, GPT, GNRH1, KCNA2, MMP17, ACHE, SMN1, ABCC4, SRD5A2, SERPINE1, AXL, AKT3, ME3, AKT2, DPYS, DDX43, MAP2K7, CA12, RPS6KB2, PSMD9, PTH

Column: 41598_2019_56894_MOESM2_ESM.csv--gene_symbol
Caption: We developed an informatics pipeline (Fig. **1**)  .Supplementary Information 2
Genes (1420): CD3G, MYCN, PRKCI, SPARC, CPN1, NUAK1, CD38, LIG1, SEM1, PTH1R, HTR1D, NTRK3, SF3B1, MAPK12, FCGR1A, NR2E3, RAD51, PDK1, COIL, FSHR, NDUFS2, E2F1, SRC, ALK, HTR3E, CDKN3, NDUFV1, CXCL2, DHFR, IL10, DPYS, NDUFAF1, MAP3K9, VIP, HIPK2, PLK4, MAPK10, PRKG1, MMP7, RXRA, GCG, THBS2, ADRA1A, ERBB4, DAPK3, CACNA1S, BCOR, ATP2A1, PSMD9, FECH, EZH2, SDS, IPO7, BAD, RBL2, CSF2, IL7R, PRTN3, CDK17, FNTA, AFP, FN1, MMP8, BRD4, NR1H3, TLR8, CACNA2D2, NPY, TEK, PLD1, ME3, SLC5A8, ACTR2, KCNQ3, RAMP1, PDE4D, SLC6A4, ITGAL, HOXD1, PIM3, FZD8, TG, SCNN1A, PSMA2, WEE1, FGR, HDAC3, IDH2, TDO2, CD44, IL2RG, PBK, TOP2A, ST14, PSMD1, STK24, FZD7, MUC1, CDK7, THBS1, SLC25A5, NF2, HSPB2, CCNE1, PARP1, NDUFB7, ENG, CETP, MAP3K1, GNA11, ASIC3, DDX43, RUNX3, TAP2, CIP2A, MYB, HTRA1, CXCR4, FLT3, PHEX, RARB, GALK2, DNTT, B4GALNT1, CFTR, PARP2, ACTC1, NDUFS6, CD40LG, C1QA, BCL2L1, PAK5, CACNA1D, NOTCH2, PMS2, RB1, SCNN1B, RPTOR, MAP2K6, NTRK2, PRKAA1, HIPK3, ACVRL1, POLD1, ANGPT2, PSME4, TUBB3, GSR, CDK5, GGPS1, FCGR2A, STMN1, HSPA5, KCNQ5, MSH6, PRKCQ, CDKN1C, AKT1S1, AVPR1A, KCNQ2, GNAQ, NDUFS8, RPS19, PSMB10, HLA-B, IPO13, SCNN1D, AKR1B1, PTPRF, FDPS, FGFR2, GRIN3A, PARP3, TAC1, JAK3, CDK8, CTSS, MAPK8, EDNRB, WT1, BACE2, HCK, CYP3A4, DSG1, CDH17, CGA, TYK2, CALR, IL17A, GALP, PRKCZ, TNK2, NDUFA9, TSC22D3, CD22, TNFSF13B, IFNAR1, FRK, XIAP, PSMA3, TFAP2A, MMP15, SULT1A2, PAPOLA, S100B, RIPK1, BIRC3, THPO, GPA33, SERPINA6, SMO, PKD2L1, SLC5A2, PTCH1, F2, TBP, CRHR2, AGTR1, ESR1, NTRK1, IMPDH1, CCL17, S100A8, PRKDC, HTR5A, SRD5A1, POLA2, MYD88, BAX, GADD45A, CDKN2B, ADRA2A, PRKCG, CD37, MBP, C1R, EPHA3, ICAM1, RBP3, CXCR2, IL12RB2, IGFBP1, NR3C2, SLC22A12, GRK5, EGFL7, CYP1A2, MPO, F2R, CA6, IL1R2, CD247, CYP2E1, EPHA4, PDHB, CYP17A1, MSH2, PDK3, EDN1, SPP1, PSMC6, FANCC, PXN, TGM2, PSMB11, AKR1D1, FKBP4, NDUFB11, PIK3R1, NDUFB10, SSTR4, FPR1, NR3C1, TRPM8, ARID1A, PIK3R3, GUCY2C, STAG3, TAT, COL1A1, CACNA2D4, HPRT1, OPLAH, NDUFB9, ENOSF1, EDNRA, YES1, RUNX1, MDM2, CD36, SCD, ITK, PSMB9, NDUFC2, CACNB3, SAA1, PGD, CASP8, SSTR3, PGR, CDH5, MAP2K2, CACNA1C, CDK14, MT1H, OCLN, VDR, NT5E, SLC2A1, CD34, MS4A2, SLCO1B3, DNMT1, CDKN2A, NQO2, PSEN1, SLC9A5, P2RY1, IL11RA, PPARA, SPINT1, CALCR, GABPA, IL18, VIPR1, ASXL1, CGB5, DUSP1, SIK1, CD74, TYMS, GJA1, NDUFS5, UGT1A6, DRD2, KLK3, NAT2, NR2C2, MAPK11, PRKCB, PLK3, TXNRD1, CR2, FIP1L1, POLA1, HTR3D, MMP14, CYP2C9, LCK, NECTIN4, EEF2, PSMC3IP, DPEP1, LPL, PSMD11, MUC2, FGF2, MAPKAP1, PKN1, PGF, CASP9, SRMS, ABCC4, SETD2, GRB2, EPHA5, APOB, PDGFD, PDK2, PRKACG, IL13RA2, SMAD3, DPYD, COXFA4L2, ACADSB, CD2, CA12, CYP2D6, EIF4E, CDK19, MLH1, HTR7, CD28, KRT18, NRAS, ABCB4, MMP25, CSNK2A2, PZP, CBLC, PTGS2, RPS6KA6, CSF1, NCSTN, NDUFAF2, HMOX1, C1S, TSPYL2, TGFB1, LPAR2, HSPD1, PIK3C2A, PDK4, TUBA1C, PSME2, SOD2, CEACAM1, CDA, PPARG, CBL, PLG, ADH1A, HLA-DRB4, S100A12, HTT, IFNG, STK11, ETV4, GPT, NALCN, GSTM1, ADRA1B, SMAD4, ATF2, CDK4, ZEB1, GYPA, KCNJ8, MAPK13, KCNA10, DLL4, BCL2L11, ESRRB, ABCB1, EREG, CD19, SLC10A2, SLC6A3, HDAC7, JAK2, EPHX1, CCR2, ENO2, ADRA2B, MMP26, PRKCH, BDNF, P2RY11, TBXA2R, PSMB6, IDE, PDE5A, CHD1, TUBB2B, GAPDH, IL2, NDUFA1, NDUFAF4, FAAH, TUBA1A, VPS37A, KCNA4, BAP1, CACNB4, ADORA3, APOA1, ITGB2, HRAS, CCND1, ANPEP, RPS6KB1, IGF1R, F10, PSMD5, CCN2, ALDH1A2, IL7, ADAMTS5, IL15, CYP2A6, HMGB1, KCNT1, TGFBR1, EGFR, NAT1, NDUFAB1, HNF4A, SLC2A3, MAP4K5, CDC7, ICAM3, LIPA, HOXB1, RRM2B, TYRO3, PSMD10, ADORA1, H4C16, BGLAP, FKBP1A, EPHA2, PSME3, DDB1, HDAC4, TET2, RAMP2, CDK2, TJP1, RAF1, NDUFA11, TPO, MAPT, KIT, TERT, PTH, ABCC5, ADRM1, NDUFA7, PTP4A1, ERCC1, PTK2, TOP2B, RARRES1, PML, LEP, TRIT1, SLC47A1, ISG15, LDLR, PLAU, TNFRSF10B, CTNNB1, HLA-DRB3, TOP1, DDR2, EP300, ACACB, LTA4H, CREBBP, BRD3, FURIN, CYP2B6, IKBKE, ATRX, CACNA2D1, MMP9, RBX1, TUBB1, BMX, PIM2, MCL1, MAP2K1, COXFA4, LIMK1, MAPK14, CYP2C19, PDPK1, IPO11, ADRB1, TGFB3, PLAUR, GLRA1, SIGMAR1, CXCL8, PSMD2, PDGFB, IKBKB, CYSLTR2, MSH3, PSME1, MLST8, ABCC10, HTR2C, NOS1, RBP4, MAGEA1, PDGFRB, TPM3, TUBA1B, HCAR1, PRKACA, CYP11B1, HDAC8, CBX4, JMJD6, GLRB, CYP1A1, GRIN2B, CTSC, TSHB, NDUFA10, TGFBR3, IMPDH2, RXFP4, MTOR, IKZF1, SH2B3, SLC16A3, TNFSF10, DUSP6, CPS1, CCND2, BCL2L2, S100A10, ACHE, AKT3, PSMA7, TP73, SLAMF1, GDF15, GPR87, CD52, PSMD13, MAPK9, SRI, PSMD7, HLA-DRA, NFKB1, CDK6, CHEK1, HSPA8, TRH, SULT2A1, PAK6, DAPK1, VEGFA, ETV6, CSF1R, CD55, SLC2A5, ODC1, FGF1, ARAF, CDKN2D, SIK3, PTPRC, TRPV1, CD5, ITGB3, CYP7B1, NLRP3, PPARD, IL1RN, FHIT, CTAG1B, GGH, VIM, PSMF1, NAE1, ABCC2, XDH, WWOX, TRPC7, PIK3R2, RRM1, PTPRB, APP, CD47, TUBA4A, IFNA1, CHRM5, ESRRA, HDAC9, EPRS1, PAK4, LIF, MMP16, PIK3C2G, SLC5A1, EIF4EBP1, IL2RA, CHEK2, CDK13, HTR2B, PSMD8, GATA2, BRAF, AURKA, MPL, HTR1E, S1PR1, PIK3C2B, VHL, ALCAM, CHKA, P2RY2, BRCA1, FDFT1, HSD11B1, PTGIR, PKM, PIGF, RPS6KA1, CBLB, PSMC3, AXL, SCN5A, NOS2, ACP5, PSMA6, SPHK1, SMARCA4, CEL, TP53, MMP10, ATP7A, PGP, CRHR1, ATR, IRS2, PIK3CA, SLAMF7, GRM2, NOTCH1, TUBB, HES1, UGT1A9, TUBA3E, TLR7, CIC, PIK3CD, LHCGR, XRCC5, MST1, SYK, RAC1, PYGM, XRCC1, GPER1, MTHFR, PRL, PSMC4, CDK1, UGT1A4, MTR, HRH1, FST, CLU, IL1A, FGFR1, HDAC10, CDK11B, PSMB8, GPD2, GFAP, F9, PMAIP1, ABCC3, CYP11A1, EPHA6, KCNH2, KDR, FZD1, FABP1, ADAM10, KMT2A, VIPR2, POLB, TAGLN, NDUFS4, POLE, NPY4R, CCND3, PSMC5, B2M, POLG, CPT2, MYC, RARG, PSMD3, SMN1, LPO, PTHLH, VKORC1, FGF4, AVPR2, PTGER4, CDS1, PSMB1, OPRM1, ABCC6, IL2RB, S1PR4, SST, IL13RA1, NR2C1, DRD4, PGA3, BTK, MC2R, CD40, TEAD1, PTGDR, PSMB7, CDK3, FOLH1, IL17F, PRKCA, CRTC2, ALB, AKR1C1, SOAT1, KCNJ1, CACNA2D3, COL4A5, ITGB5, EPHB6, DDIT3, PAEP, HCAR2, PSMD14, KCNJ5, FOXP3, RPS6KB2, UGT1A10, CHRM2, PLAT, CDK12, P2RY6, NOTCH4, CCNA2, SOX10, SSTR5, DRD3, MARK1, KMT2D, CYP1B1, KCNJ11, PIP, PTGFR, EPHB2, SERPINA3, LSS, CDK10, MAPKAPK2, SP3, UGT1A1, ESR2, RAD50, EPCAM, HSP90AA1, BAZ2B, PDHA1, MARK3, PPAT, SLC6A12, NFE2, ESRRG, SI, ASIC1, MAOA, IL1R1, CD3E, RIT1, ABL1, PIK3R5, TPMT, EGR2, DKK1, KCNA1, CAMK2G, EPHA7, TPCN2, TRPA1, CTLA4, PDGFC, PTPN1, PTK2B, ROCK2, LGALS2, IL6R, PNP, KCNA7, UGDH, CACNB1, FPR2, DHODH, TNFRSF1A, NEUROD1, RYR2, TSSK1B, NCOA3, FYN, MAGEA3, ABCG2, CDK9, PSMB4, PRKX, CASP6, KCNQ4, SHBG, CD86, FPR3, AURKC, HTR3A, UMOD, NDUFA2, CACNA1A, UBA3, CACNA1H, PSMA1, VEGFB, GCLC, NRG1, PSMD6, PIK3R6, SMARCB1, LCAT, IL13, CACNA1G, PEBP1, CD8B, HTR2A, DCN, TXNRD3, AHR, PBRM1, ATP2A2, CDC25C, CACNB2, CD3D, CRTC1, IL1B, NR5A1, CCR4, HP, P2RX7, RPSA, SIRT5, TSHR, CDH1, PSCA, HMGCR, ATXN1L, PSMA5, IL21R, DDR1, ERBB3, KCNA2, HPGDS, GNAS, PSMC2, CDK18, CARTPT, MGMT, ADA, CTSK, SLCO1B1, IL6, TPSAB1, ATIC, SLC5A4, HTR3C, HDAC11, NDUFA6, CYP19A1, NAMPT, PRKD1, IDH1, UBR1, PRKACB, C1QB, NPR1, FGFR3, FCGR3A, ASIC2, SDHB, ADRA2C, PIK3CB, SLC2A4, GGT1, LRRK2, FGF3, ABL2, CACNA1E, SIK2, MSLN, DCK, MTRR, MITF, MAP3K2, RFC1, CD80, SLC6A2, ALAD, EPHB4, HLA-DQA1, EED, SSTR2, TLR3, MMP13, DEPTOR, PTGS1, PDE4A, ERCC2, PDGFRA, PLA2G1B, GLS, TLE3, MMP12, VWF, NDUFB1, TLR4, CX3CL1, IFNAR2, TUBB4B, HIF1A, NDUFB5, TACR2, ATM, EML4, DNMT3A, FGFR4, F5, MYO9B, RXFP3, MAP2, MYOD1, HGF, PLK2, BCHE, IL4R, MAPK3, NPPC, INSR, NEK11, PALB2, SLC29A2, PTEN, HPGD, PRKAA2, WRN, RORA, CHRM4, SFTPA1, HSPA4, MET, FBXW7, HSD3B2, CACNG1, EPHA10, GALC, AVPR1B, ERBB2, HTR1F, EPHA1, PEMT, PTGDR2, MMP2, UCP1, PSMC1, MAP2K3, PRIM1, TYMP, CDC42BPB, NDUFB4, BMP10, SSTR1, FAS, ADH1C, FPGS, TNFSF11, WNT7A, PTK6, ACTB, STK10, CASP3, PRKD2, NDUFS3, MMP17, APC, HUS1, CDKN1A, PLK1, TPCN1, GHRL, PRKAB1, PIM1, GUCY1A2, NOTCH3, IGF2, TRPV2, SAG, RYR1, HTR3B, HCRTR1, MERTK, NDUFS1, FANCA, JAK1, PLA2G6, G6PD, PDE4C, NDUFA12, ABAT, BLM, AURKB, PTGES, MT1F, TLR9, TRPC5, SLC19A1, TOP1MT, NRIP1, STK17A, HDAC1, HEXB, TXK, LPAR3, PSMD12, NPM1, EPHA8, CHRM3, RORB, NFKB2, CFLAR, HLA-DRB5, TGFB2, HDAC6, NQO1, MAP2K4, TUBB2A, SLC2A2, PHKG1, ADORA2A, MMP11, PTGER3, EPHB3, UGT1A7, STS, MUC16, CYP27B1, SMAD2, NDUFA8, ADK, GDA, HTR1B, CD14, TNFRSF8, PDHA2, EPO, HLA-DRB1, NDUFC1, THRSP, AKT2, PRKCD, PTP4A3, NFE2L2, GART, GLI1, PRSS1, ALOX5, FOLR1, NR4A1, PSMA4, NDUFB8, GNRH1, TRAP1, MST1R, DIABLO, CD248, PLCG2, JUN, ACKR3, GAS6, SUFU, ADRB2, CSF3R, INSRR, CDK20, DRD5, ROS1, CYP4B1, AMH, ITGB6, SRD5A2, PTGES3, PTPN11, ABCC1, AR, NAPRT, FCGR3B, CD70, P2RY13, HSD3B1, FLT4, CHRM1, HASPIN, MKI67, ALPP, TACR1, NDUFA13, CD274, TNFRSF18, HDAC5, MMP3, TTK, PGGT1B, IPO8, CTSO, IPO4, COMT, CDK16, GRM5, NDUFS7, GATA1, SERPINE1, NOS3, CSF2RA, PREP, ACE2, SLC6A1, IL3RA, GSTP1, RICTOR, TNF, FOXE1, FUS, BRD2, FLT1, SLC5A7, EPHB1, CACNA1F, CP, AKT1, AGTR2, NDUFB6, PRKCE, DRD1, CCR9, ATP7B, RXRG, CAMK1D, TSC2, RARA, IL11, GSTO1, TH, ALPL, BCL2, TYR, DDC, RPS6KA3, NDUFV2, STAG2, IL5, GSTT1, PSMA8, BHLHE40, COL18A1, PSMB3, TUBA3D, TNFRSF9, MTAP, TSC1, RRM2, TBK1, ITGA2B, PSMB5, CTSD, APOE, CACNA1I, UGT1A5, PTPRZ1, DTYMK, NDUFA5, CEACAM5, PDGFA, MAP2K5, BRCA2, DOT1L, NT5C2, H2AC25, ANXA1, TSPO, PRKD3, CAMK4, NDUFB3, APH1A, TUBB6, PLA2G4A, AREG, FLCN, PSMD4, EMP1, CBS, KRT19, EGF, HSP90AB1, FASN, GNRHR, CYP3A5, PKN3, SHH, GDF2, SLC29A4, RPE65, CRBN, PTGER1, PKN2, PECAM1, GC, ADCYAP1R1, ADORA2B, NDUFB2, ANXA5, ADAM9, CDKN1B, NDUFA3, CLCN6, FZD2, ADCYAP1, OXTR, RET, TXNRD2, PDCD1, NF1, CPB2, BIRC5, VCAM1, TFPI, PDCD4, ACP3, SLC29A1, CD69, GPR119, FNTB, METAP2, IPO9, MAP2K7, PIK3CG, TNFRSF10A, CENPE, ITGA5, MMP1, NDUFAF3, KRAS, TUBB8, BCL6, FOS, CA9, CHAT, CALCA, ETV5, TEC, STAT5B, LYN, ADAM17, BIRC2, BCR, VEGFC, PAX2, PSMB2, STK4, ALDH3A1, PTPRD, CYSLTR1, AQP9, KCNQ1, RAMP3, ITGAV, HERC2, ADM, TAF1, CDK15, ADRA1D, SIRT1, RXRB, PIK3R4, LRP1B, ALDH5A1, PSENEN, CES1, BLK, PDE4B, SPHK2, AOX1, MDK, FCGR2B, CSNK2A1, CACNA1B, TFF3, NDUFV3, CD33, CTSZ, SFTPB, GSK3B, HTR1A, PLA2G2A, CUL4A, FZD5, PTGER2, HAS3, GNG7, PIK3C3, MAPK1, KDM1A, SCG5, SLK, SCNN1G, NTF3, HDAC2, JUNB, NCOA1, ASGR1, TNFRSF1B, CXCL10, ASNS, ITGB1, TPT1, SLC44A1, MS4A1, PGC, ETV1, HYAL2, ROCK1, EIF2AK2, KIF11, H2AX, PRRT2

Column: 41598_2019_Article_56894.nxml--Gene_symbol
Caption: We developed an informatics pipeline (Fig. **1**)  Example summary of 10 FDA-approved/investigational anti-cancer drug-target interactionsFGRGCLCCFTRBADCFLARTFPICD38FKBP4KDM1ANDUFAB1
Genes (10): NDUFAB1, TFPI, CD38, FGR, GCLC, KDM1A, CFTR, BAD, CFLAR, FKBP4

Column: 41598_2019_56894_MOESM5_ESM.xlsx-Sheet1-gene
Caption: most abundant class of cancer drugs currently in use. We obtained a total of 10,71**4**  Supplementary Information 5
Genes (86): FKBP1A, ITGAL, HSP90AA1, PPARG, STK24, AKR1D1, PLK1, PSMA2, CDK8, ESR2, MTOR, PSMA6, BTK, STK10, DAPK3, SMO, AKT1, FKBP4, EGFR, JAK2, ALK, AR, PIK3CG, AKT2, UBA3, PSMA7, PARP2, PSMA4, PKN1, LTA4H, NR3C1, FNTA, BRAF, CSF1R, PARP1, PNP, BRD4, PSMB5, VDR, DDR1, DHFR, HDAC7, METAP2, NR3C2, F2, FGFR4, PIK3CA, PDPK1, MAP2K1, CDK5, FLT3, TYMS, RET, NAE1, PIK3R1, HDAC2, PSMB2, HDAC8, ROS1, FDPS, NQO2, RORA, CDK9, MMP16, ROCK1, CHEK1, ESR1, FGFR1, ERBB4, BCL2, TYK2, RARG, CDK2, HDAC6, SIRT5, PSMA1, TOP2B, SIRT1, PSMB6, MET, NCOA1, MAPK14, PSMB8, AURKA, MTAP, HCK

Column: 41598_2019_56894_MOESM3_ESM.csv--gene_name; 41598_2019_56894_MOESM3_ESM.csv--ensembl_id
Caption: drug binding information55. We initially obtained a total 180,750 non-redundant entries (as of Apr **2**)  Supplementary Information 3
Genes (111): JAK3, METAP2, LTA4H, FDPS, UBA3, SMO, PIK3CG, MTAP, HDAC2, PSMA7, MTOR, PSMB8, RORA, PIK3CA, PSMB7, ABL1, CDK6, PSMB2, PIK3R1, EGFR, FNTB, FGFR1, RXRA, PARP1, ERBB4, PSMB1, PSMA2, STK24, PSMA6, SIRT1, PSMA5, PSMB5, PSMA4, HSP90AA1, FKBP1A, PIK3CD, VDR, FGFR4, AKT2, FKBP4, DHFR, FLT3, NR3C1, BRD4, AKT1, MAPK14, CDK2, MET, SIRT5, NCOA1, DDR1, GSK3B, RARG, ALK, PSMB4, DAPK3, PIM1, BCL2, HDAC6, PDPK1, NQO2, HDAC7, PKN1, JAK2, NAE1, HDAC8, PPARG, SRC, TYK2, KIT, AURKA, AR, PSMA1, PSMB6, PNP, AKR1D1, HPGDS, CDK5, ABL2, EPHA2, BTK, ROCK1, RET, MMP16, BRAF, TOP2B, MMP12, CHEK1, ROS1, F2, JAK1, CDK8, FNTA, TYMS, ESR1, STK10, KDR, ESR2, ADAMTS5, RARB, CDK9, PLK1, CSF1R, HCK, ITGAL, TOP1, MAP2K1, MAPKAPK2, CYP17A1, NR3C2, PARP2
